Source: Rummagene, which extracts columns of genes from supplementary tables. Genes are given as human symbols even where the study used another organism, and not in the table's order.

Genes (7): IL10, RUNX2, VEGFA, IL6, TNFRSF11B, TRAP, PECAM1
Column: biomolecules-12-01738.nxml--Unnamed_0
Caption: are shown in Figure 2 and Figure 3, respectively. It can be observed in **Table 2**  Immunohistochemistry reaction intensity for all investigated factors in all experimental groupsOPGCD31IL1βIL6IL10OsteocalcinOsteoprogeterinRUNX2TRAPVEGF

Paper: PMC9775039
